Paper: PMC13632232
Gene lists read by software from the paper's tables and supplementary files (Rummagene). Names were converted to human gene symbols, whatever the organism studied; row order is not kept.

Column: 13045_2026_1846_MOESM3_ESM.xlsx-Sup_Table_6-Unnamed_1
Genes (6): MT-ND4, MT-ND3, MT-ND1, MT-ND5, MT-ND2, MT-CYB

Column: 13045_2026_1846_MOESM3_ESM.xlsx-Sup_Table_7-Unnamed_1
Genes (7): MT-ND5, MT-ATP6, MT-CYB, MT-CO3, MT-CO1, MT-ND2, MT-ND4
